Paper: PMC2246151
Gene lists read by software from the paper's tables and supplementary files (Rummagene). Names were converted to human gene symbols, whatever the organism studied; row order is not kept.

Column: 1476-4598-7-15.nxml--Gene_Designation
Caption: Semi-quantitative RT-PCR was performed on a panel of 64 methylation-sensitive genes in each of **1**  Epigenetically Regulated Genes Chosen for Expression AnalysisISG15ISGF3GKRTHB1LCN2LGALS3BPMGMTMINT31MLH1MYBPARP12PCDHGB6PER1PGRPRDM2PRKCDBPRARαRARβRASSF1RB1SASH1SSATSCNN1ASERPINB5SFNSIMST18STYK11TFAP2ATHBS1TMEM45ATP73WT1
Genes (32): ADAM23 APBA1 APBA2 APC BARD1 BRCA1 CCND2 CDH1 CDKN1A CDKN2A CDKN2B CEACAM5 CEACAM6 CFB CST6 CTCF CYP1B1 DAPK1 ESR1 ESR2 GADD45A GJB2 GNA11 GPC3 GSTP1 HIC1 HOXD11 HS3ST2 IFI27 IFI6 IGFBP5 TCIM

Column: 1476-4598-7-15.nxml--Gene_Designation_1
Genes (27): CAVIN3 IRF9 ISG15 LCN2 LGALS3BP MGMT MLH1 MYB PARP12 PCDHGB6 PER1 PGR PRDM2 RASSF1 RB1 SASH1 SAT1 SCNN1A SERPINB5 SFN SIM2 ST18 TFAP2A THBS1 TMEM45A TP73 WT1
